Paper: PMC12519513
Source: Rummagene, which extracts columns of genes from supplementary tables. Genes are given as human symbols even where the study used another organism, and not in the table's order.

Column: ALZ-21-e70762-s003.csv--gene
Genes (234): ABCA1, ABCA7, ABCC9, ABHD17A, ABI3, ACE, ACP2, ADAM10, ADAM17, ADAMTS1, ALDH2, ANGPT4, ANK3, ANKH, AP4M1, APH1B, APOC1, APOE, APP, ARHGAP45, ARIH1, ARL17A, ATXN2, BCAM, BCKDK, BCL3, BIN1, BLNK, BLOC1S3, BTNL2, C16orf95, C1QTNF4, CAMTA2, CARF, CD2AP, CD33, CDK6, CDKN2A, CEACAM19, CEACAM20, CELF1, CFAP119, CKM, CLASRP, CLPTM1, CLU, CNN2, CNPY4, CNTLN, COL4A2, COLEC12, COX7C, CPNE1, CPSF1, CTSB, CTSH, CUX2, CYC1, CYP4V2, DCAKD, DENND1B, DGKQ, DLGAP1, DMRT2, DOC2A, DOCK8, DUSP22, ECHDC3, EED, EFEMP1, EIF6, EML2, EPDR1, EPHA1, EPHX2, EPN2, ERCC1, EVL, EXOC3L2, FAM117B, FAM171A2, FBXO33, FDFT1, FERMT2, FES, FNBP4, FOXF1, FOXF2, FURIN, GEMIN7, GGT7, GIGYF1, GPBP1, GPN3, GPR4, GRK5, GRN, HS3ST1, HS3ST5, HSD3B7, ICA1, IDUA, IFITM1, IFITM3, IGSF23, IL34, INPP5D, ITGA2B, JAZF1, JPH3, KANSL1, KAT8, KCNMB2, KIF1C, KLF16, KLHL24, LACTB, LAMTOR4, LDLR, LRCH1, LY6G5B, MADD, MAF, MAP2K5, MAPT, MARK4, MICB, MINDY2, MOSPD3, MS4A4A, MTFMT, MYBPC3, MYO15A, NAA25, NBEAL1, NCK2, NCR2, NECTIN2, NGEF, NMT1, NOS3, NR2F2, OPA3, PDE3A, PHOSPHO1, PICALM, PLAUR, PLCG2, PLEC, PLEKHA1, PLEKHG1, PLEKHM1, POLR2E, PPP1R37, PRKD3, PSMB8, PSMB9, PTK2B, PTPN11, PTPRD, PTPRJ, PUS1, PVR, RABEP1, RAD51C, RASA1, RASGEF1C, RBCK1, RELB, RIN3, RNF40, RNF43, SACK1E, SCARA3, SEC61G, SEMA3C, SH3PXD2A, SHARPIN, SIGLEC11, SLC24A4, SLC26A1, SLC2A4RG, SLC44A2, SMARCA2, SNX1, SNX31, SORL1, SORT1, SPDYE3, SPI1, SPPL2A, STAG3, STX4, SURF1, TAF6, TAP1, TAS2R60, TLR3, TMEM106B, TMEM116, TNIP1, TOMM40, TP53INP1, TPCN1, TRAPPC6A, TREM2, TREML1, TRIM37, TRIM4, TRIM65, TRPC4AP, TSPAN14, TSPO2, TSPOAP1, TYRP1, UMAD1, USP6NL, VKORC1, WDR12, WDR18, WDR81, WNT3, ZAN, ZAP70, ZBTB12, ZCCHC14, ZNF222, ZNF223, ZNF230, ZNF234, ZNF285, ZNF474, ZNF668, ZYX
